Gene lists read by software from the paper's tables and supplementary files (Rummagene). Names were converted to human gene symbols, whatever the organism studied; row order is not kept.

Genes (20): C3 IGFBP7 FYN FN1 LCK HLA-DQA2 PRTN3 APCS PTPN13 TRADD ARRB1 CASP1 THBS1 JAK2 A2M NUCLEOLIN ACKR1 PTPRC DCN PIK3R1
Column: AD2012-792106.nxml--Gene_name
Caption: Through the systematic search, we looked for GWAS information on six genes (**Table 5**)  Relevance on autoimmunity GWAS of the genes with a contribution higher than 1% to two or more clusters of the studied autoimmune diseasesHLA-DQB1CD4CTLA4FASLGIL1BIL10

Paper: PMC3303588
